Paper: PMC7280769
Source: Rummagene, which extracts columns of genes from supplementary tables. Genes are given as human symbols even where the study used another organism, and not in the table's order.

Column: mmc5.xlsx-Figure_2B-Table_associated_with_Figure_2B_listing_p_values_and_names_of_all_transcription_factor_TF_binding_sites
Caption: Supplementary Text 1Details of DAFi analysis
Genes (56): NR2E3, PRRX2, SOX10, IRF1, GATA3, PAX2, SOX17, FOS, NFKB1, EHF, E2F6, MAFB, USF1, MYCN, MYOD1, KLF4, SPI1, MYB, MYC, YY1, FLI1, NFASC, NR4A2, RELA, ERG, GATA2, SPIB, NFIC, JUNB, TFAP2A, ESRRB, THAP1, POU2F2, STAT3, PDX1, FOXL1, ELF5, ARID3A, ARNT, TCF3, BRCA1, NFATC2, HOXA5, FEV, FOSL2, KLF5, NFE2L2, SP1, SPZ1, EGR2, ETS1, NKX3-1, MYOG, FOXC1, SREBF2, ZNF354C

Column: mmc5.xlsx-Figure_2B-Unnamed_1
Caption: Supplementary Text 1Details of DAFi analysis
Genes (46): SPZ1, JUNB, IRF1, SREBF2, ELF5, MZF1, TFAP2A, NFASC, THAP1, NR2E3, PRRX2, HOXA5, BRCA1, NFKB1, MYOG, YY1, ARNT, NFIC, NR4A2, E2F6, MYC, STAT3, PAX2, FOS, ESRRB, SPI1, USF1, ERG, TCF3, SPIB, MAFB, ARID3A, MYB, ZNF354C, NFE2L2, ETS1, POU2F2, NFATC2, RELA, MYOD1, PDX1, SP1, EHF, FLI1, EGR2, FEV
